Source: Rummagene, which extracts columns of genes from supplementary tables. Genes are given as human symbols even where the study used another organism, and not in the table's order.

Genes (7): ALB, ANXA3, CD24, CD44, CLCN5, CUBN, LRP2
Column: 40620_2023_1725_MOESM1_ESM.docx-0-Target
Caption: Supplementary file1 (DOCX 821 kb)

Paper: PMC10703968
